Source: Rummagene, which extracts columns of genes from supplementary tables. Genes are given as human symbols even where the study used another organism, and not in the table's order.

Genes (64): HOXA5 RASA3 ZSWIM4 FOXK2 PRRT4 SH3PXD2B SPATA20 POLRMT FAM110B AMOTL1 MGAT5 SNX31 CYRIA CLEC16A CKB TMC1 MCF2L2 FAM171A2 INPP5A LRP5 SPARC CRAMP1 RIMBP2 PMF1 LRIG1 COMMD3 EXT1 OTX1 PCNT LMTK1 RAB11FIP4 FAM20C NKD2 ZBTB47 KCNG1 ASPHD1 SH3RF3 NADSYN1 KIAA1614 TNFRSF1B SLC7A5 ASPNAT TNXB SAYSD1 CST3 TM9SF3 FAM177B TAP1 GNG7 STRA8 SLC38A12 ARFGEF1 ARID3A PDXK CCDC88C ARID3B ZNRF3 TSGA10IP GDPD5 LPCAT1 CDC42EP4 PDGFRB TAMALIN CDHR1
Column: 10571_2022_1307_MOESM2_ESM.xlsx-Supp_Tab_3-Unnamed_5
Caption: Supplementary file2 (XLSX 9159 KB)

Genes (132): LRRN4CL UNC5B KIAA0513 SPTBN2 PCNT SYDE1 DUSP5 CPEB4 ACTN4 CABCOCO1 MAP1S STK32C SAMD14 OAF DGKQ RBM33 TMC8 FRMD5 MXD4 SERP2 TENM4 GUCY2D RNF112 GPR15LG PACSIN1 LDLRAP1 ZZEF1 HOXA5 PLVAP CDH8 RAB4A RXRA DEF6 PDLIM1 EXT1 SSBP2 PARD3 MCHR1 CSRNP1 CARMIL2 CYFIP1 SSTR3 UCN GRIK5 GJC2 A2M GABRD AP4M1 ITPKC PELI2 KLHL33 PKD1L1 RIN3 WDR37 ARHGEF17 TOR3A MAN1C1 ADCY3 GNG7 PPP1R13B CLN5 CBFA2T3 DCLK3 MAST2 ZFPM1 PRAG1 GPD1L APC2 MEGF6 KIF26B DAO TRPM5 TTC7B BCL3 FAT1 NXN ZMIZ1 CENPB SAC3D1 WNT5B LYVE1 HOXA2 MCF2L2 HOXA3 MTFMT SH3PXD2A TIGD3 OTOS CST3 AGPAT4 LIMD1 PFKP NPM2 HHIPL1 MACF1 USP24 ENTREP2 POC1B MSGN1 LOXL3 FAM53B EP400 LINGO3 CD19 TP53I13 ARHGAP23 S1PR3 ARHGAP21 ASAP1 PSMB10 UNC5A ARID3A SLC15A4 TMEM119 ADCY7 RASGEF1C KRT7 TRIP6 PODN N4BP3 CA6 FARP2 ERF DENND3 ITPKB SAYSD1 ZFYVE28 CACNB3 RAI1 SORL1 ANKRD11 PIEZO1
Column: 10571_2022_1307_MOESM2_ESM.xlsx-Supp_Tab_4-Unnamed_4
Caption: Supplementary file2 (XLSX 9159 KB)

Genes (38): SLC38A12 CDC42BPB MACROH2A2 PPP2R2A LRIG1 APOE CRAMP1 TSNARE1 NCAPD3 SH3PXD2B OTX1 ARFGEF1 KCTD19 ADGRD1 SPARC GDPD5 COMMD3 FMNL1 ADGRL4 KCNG1 INPPL1 GNG7 YIF1A CKB ITGA9 ANKRD13A ARID3B TAMALIN NKD2 AMOTL1 GRID2 NTSR2 PMF1 ASPNAT ITGB5 FAM20C XPO6 MICALL2
Column: 10571_2022_1307_MOESM2_ESM.xlsx-Supp_Tab_5-Unnamed_2
Caption: Supplementary file2 (XLSX 9159 KB)

Genes (663): MYO7A PEBP4 TNRC18 GPR15LG GSE1 DCTN1 TOGARAM2 RAB27A MAMSTR CDH9 PGAP2 RUFY3 TSR3 HOXA2 HDAC9 SLC25A42 CLIP2 GNL1 ANKFN1 CARMIL2 ERI3 HOXB3 LDHD RADIL MRPS18B HOPX TADA2B MYO1C PHF1 PWWP2B CHI3L2 MAD1L1 NAA60 SLC25A26 SCARB1 PRF1 ANKFY1 ALOX12 RUNX3 TFAP2E MFAP4 MOB2 RNF14 RFLNA SIX1 GRAMD1B QSOX1 TELO2 TFR2 CAMTA1 GPT ERMAP PDYN SNCG DTNB ANKRD55 ACADS SEMA5B LAMC2 LCE3E PLA2G2C RGS12 INMT RTP1 CNKSR1 KCNIP3 LYSMD1 PPP1R10 SPG7 DYNC1I1 CACNA1C GPT2 CPEB4 INS-IGF2 GCNT2 FBXO40 AUTS2 WFDC10A LYVE1 PCDH15 OTUB1 RPTOR TRIM39 AP2A2 EXPH5 SPMIP8 NEU1 LRRFIP1 CDC42EP4 RFX4 CYFIP1 ZNF385A PDXK PIK3R1 RNF5 HLA-DMB PROM2 NUP62 MGMT FAM217B OSBPL5 MAN2B2 NDRG2 PYGM LRP5 PSD4 CD52 CD14 PRDM16 OAF SLC13A5 COL11A2 TIMP2 ZGPAT RTN4R TMEM109 TP53INP2 FRMD1 PLPP1 DNAJB6 RASA3 BEST1 CBFA2T3 VWA7 TPCN1 UBXN10 DDR1 TRIM54 EHMT2 FMOD ATP11A FERMT3 CAPN10 SLC7A5 PLXND1 MSX1 SLC44A2 CREB5 NKX6-3 NADK ACAD10 TAMALIN ZFPM1 LRRTM2 TNS1 ERGIC1 SORBS2 SLC6A7 LY6G6F IRAG1 MAP4 PARD6A MFHAS1 SMAD3 AFAP1 CTBP1 ATP5MJ NFIC KLHDC8A CHRM1 MAPK8IP3 ARHGEF10L TRIB1 GRIK4 TSPAN31 CCDC57 DXO KCNQ1 FAM167A KBTBD11 AGO2 LYRM9 LCP1 WHR1 SLC35H1 TCIRG1 AKT3 HOXB7 PTGDR2 TNK2 SH3RF3 HOXA6 GPR37L1 USP43 CLCNKA MDC1 C2CD4B ACADVL ADAM15 PDE2A SCG5 RASGEF1C SLC12A7 PLEKHG5 HPD IGFBP1 ARHGAP22 PDE6B TMPRSS9 PLIN4 PER3 MCF2L TRAF3IP2 MYBPHL ATP1B2 AGAP1 IQSEC1 ANK1 FIP1L1 LYL1 AGAP2 C6orf47 AP1B1 ZBTB16 HOXB6 COL1A2 COL9A3 CASZ1 UCN CCDC17 SHANK2 EXT1 PNMA8B PDGFRA ITM2C AGPAT1 SYTL1 PCBP3 TTLL6 CPEB1 IGF1R GLP2R GRIP1 CALD1 STMN4 PRR5 PPP2R2B LSM4 PLAT FLI1 RBM33 TRAPPC9 DTX3 KCNAB2 BCAR1 ANO8 PPFIA3 LRIG1 VAC14 ARMC3 NODAL CHD5 LPCAT1 SLC6A1 STARD13 SCNM1 STK32C SYNJ2 LIME1 NCOR2 TM4SF19 MACROD1 SCARF1 ANK3 WNT5B EIPR1 ASIC4 ADAMTS4 FBXO21 DSCAML1 CACNA1S PIEZO1 VGLL4 AK1 LZTS1 S1PR1 LAMA4 ASPDH SLC7A2 EN2 CARS1 NAGLU ZNF804B ATAT1 BTNL2 PRMT2IP PLCH2 CACNB4 MLC1 EMX1 NPM2 RIPOR2 KIAA0930 B3GAT1 LARGE2 IFT140 BTBD17 PTPRN2 COPS9 BCO2 SNX33 GRID1 ZBTB18 PFKP ESPN NYAP2 SCAND3 C10orf105 CXXC5 EPSTI1 STAB1 CALCB NFAM1 CALCA EPS8L3 SYNGAP1 SCAMP4 ACHE CTNNA1 JAKMIP3 HOXD3 ACAP1 CACNG7 ZFYVE28 IGF2 BCR TMEM204 COL11A1 EEF2K TDRD9 CFAP73 LMO7 CHLSN MYO10 PLEC METTL16 ESR1 CARD11 RPL13 LNX1 SPRED3 APOE SLC30A10 GIGYF1 DGKA NDUFS2 PLVAP TNS3 RGS14 FOXN3 FAT1 SUSD2 SH3PXD2B INHBE METTL15 SLC38A4 CD5L USP29 N4BP3 PHRF1 VARS2 NHSL1 TMEM131L ZFHX3 KLHL31 HOXA3 HPS4 RSPH6A RIMBP2 MYT1 COX7A2L SSBP4 ADARB2 SLC15A2 CKB WFIKKN2 CDH23 MAN1C1 JAML NOTCH1 BAIAP3 RHPN1 ETS1 DNASE1L2 SLC22A8 AGER COMMD3-BMI1 TOB2 MSI2 ADORA2A CDH5 MICALL2 NOTCH4 SYNGR1 CSNK1D RAB11FIP4 SLC39A14 TSNARE1 ABR BRI3BP PAX6 HDAC4 VPS37B DLX5 OPCML RILP ANGPT4 MEIS1 GRM4 NKD2 TMEM88 OSM TRIM39-RPP21 PTK7 CPSF4L ARHGEF4 ITGA9 GALK2 KHNYN CYBA SLC11A1 KCNC1 TIAM2 ADAMTS2 PKD1 JARID2 TMEM244 ZC3H3 IL17B TNXB MCF2L2 CMIP DTX1 KLHL26 CBLN3 LGR6 VPS16 SLC9A3 SLC9D1 PARP10 ATF6B FMNL1 MPIG6B PPP1R3D CELSR2 IL24 NHLH1 RGMA AGRP AP5B1 SYNPO GRK5 RNASE1 TRPV3 CDC42BPB SKI S1PR4 TSPAN9 VAX1 SSTR3 PFKFB3 VARS1 THBS3 SLC47A2 PDGFA MYOT B3GNT5 MYH9 ANK2 OBSCN VRK2 SKAP1 WDR90 KDM6B PTPRA GRHL3 SGSM2 ENTPD3 FBXL18 KCNN4 LRRC37B GJC2 CRAMP1 ACTR1B DNM2 DNAAF5 CX3CL1 DENND2B EHBP1 SYNE1 ARHGEF3 SLN ASPSCR1 C2orf72 MTUS1 ABCG5 ANKDD1A PLCL2 MYADM FAM180B SLC2A3 WIPI2 DGKZ RAB11FIP3 ADGRL4 DMPK OTX1 ADGRD1 CRAT KLHL29 PPT2 MEGF11 ENPP2 GPNMB PRPF8 HSPB7 BRSK2 PCNT GLUL NMNAT2 GPS1 CSGALNACT1 CACNG3 ZCCHC14 FAM20C COX19 MRPL23 PIK3CG SHC2 MMRN2 AMPD3 FAM53A NCAPD3 KDM4B TEX47 KLHL40 ADGRG1 DLG2 PALMD SLC6A12 CHST8 PCDH12 GABRB1 ASPNAT GRWD1 SLC43A2 LILRB5 SLC16A3 RETREG1 TTC22 PIGX SYMPK SDK1 SLC45A1 CBX8 FLOT1 FRAT1 DOK7 NRROS SEMA3A APC2 KNDC1 TMEM89 BPHL BAIAP2 CSNK1E RAD51B DLG4 SH3BP5 EP400 CACNB2 LIPH CAPZB RASSF4 ESRRG HAPLN2 HOXD4 TNFRSF25 MTMR7 GNG7 RCN1 ATG16L2 RNF112 ITGA7 ZMYND15 TTF2 LMTK1 TPPP2 GPSM1 ARHGEF17 TAPBP GABBR1 UBTD1 HLA-DRA C1orf216 FAM219A NCOA6 NHSL3 CNTN6 HLA-DPA1 IL4I1 TSPAN4 CYTH3 NEDD4L RHBDF2 COMMD3 FOXK1 WFDC9 GCK ADCY7 CCDC88B KIF25 PEMT INPP5J CDH12 TP53I13 PIK3R5 MYBBP1A KIF26B GASK1B DNAI1 TRIB2 FOXP2 PCGF5 KIFC3 SLX9 PRRT1 IGSF9B BRICD5 SGK2 SPARC HLA-DPB1 NR2E1 NHERF2 PRRC2A TPM1 FABP7 LETM1 RPS6KA2 ANKRD11 GPER1 KCNG1 TPT1 ZNRF3 B4GALNT3 CRTC1 PLXNB1 DENND2D MCM7 VENTX ZBTB47 SPTBN1 TRAPPC12 GSTM5 MSANTD4 ABLIM1 CLIC1 PYM1 SLC25A45 C19orf25 SLC22A23 NRAP KIF21B
Column: 10571_2022_1307_MOESM2_ESM.xlsx-Supp_Tab_7-Unnamed_5
Caption: Supplementary file2 (XLSX 9159 KB)

Genes (665): CPEB4 ATF6B FIP1L1 QSOX1 AP1B1 ESR1 GNG7 CREB5 KDM4B WNT5B LRP5 NHLH1 ZCCHC14 GRIK4 TRIM39-RPP21 RNF5 JARID2 HOXA2 INPP5J GASK1B PTK7 ZNRF3 PTPRA RASA3 TNRC18 LARGE2 S1PR4 MYBPHL PER3 ATP11A CX3CL1 HAPLN2 TNS1 MPIG6B MYO1C MYT1 RNF14 CDC42EP4 SLC7A5 PCGF5 STAB1 SLC35H1 SLC22A23 EP400 PALMD PIEZO1 COL11A1 MGMT USP43 MYO10 BTNL2 ADGRG1 IL4I1 C6orf47 TRAF3IP2 CAPN10 ARHGEF17 GPR15LG FAM167A TSPAN9 NAA60 CRAMP1 CROCC2 SLC44A2 PPP1R10 HOXB6 SLC47A2 RTP1 FAT1 CCDC57 ANKFN1 CNTN6 KIF21B KIF25 ADGRL4 MFAP4 GPNMB BRSK2 MYBBP1A NOTCH1 ACAD10 ACADVL LYSMD1 CACNB4 GALK2 ESPN AGAP2 CALCB DNM2 SH3PXD2B C2orf72 AUTS2 RIMBP2 CBFA2T3 SH3RF3 SYNGR1 EMX1 KHNYN NAGLU RTN4R SLX9 STK32C FAM217B CARS1 BRI3BP ARHGEF3 RAB11FIP3 STMN4 FAM53A OBSCN SCARF1 TOGARAM2 KLHDC8A MCF2L ABR HPS4 NDRG2 PLPP1 NHSL3 SLC6A12 GIGYF1 MLC1 TSPAN4 CYBA SLC30A10 GJC2 LRRFIP1 AMPD3 DSCAML1 HLA-DPA1 EEF2K TRIB1 ANK3 GRWD1 SLC6A7 MYOT ZBTB18 TRAPPC9 TMEM89 GABBR1 TEX47 MFHAS1 CACNG7 CD52 LILRB5 TPCN1 SLC45A1 CDH9 GRAMD1B AGER MAN2B2 SLC9A3 BTBD17 CRTC1 CPSF4L ASIC4 PTGDR2 KCNG1 HOXD4 MCF2L2 MAD1L1 SLC2A3 AFAP1 SGSM2 RADIL CTNNA1 HSPB7 SLC13A5 PFKFB3 PPP2R2B DGKZ CACNG3 PRR5 GCK MAPK8IP3 WIPI2 TIAM2 NODAL KIAA0930 HOXD3 IRAG1 RNASE1 HLA-DRA AGAP1 BAIAP2 UBTD1 RAB27A AGRP C1orf216 PLAT CHRM1 EHBP1 TRIB2 VPS37B TRAPPC12 PPT2 LMTK1 TIMP2 RGS14 DMPK CDC42BPB PLCL2 SLC25A42 DYNC1I1 DLG4 PIK3R5 DGKA KNDC1 PARP10 RASGEF1C LPCAT1 ADGRD1 BEST1 NRAP LAMC2 SLC6A1 CELSR2 KIFC3 VENTX ADAMTS2 LYL1 PDGFA GPER1 LRRTM2 SEPTIN5 LCP1 PRMT2IP GSTM5 ZFYVE28 COL9A3 OAF ATP5MJ SCAMP4 BCAR1 MMRN2 ADCY7 SGK2 MDC1 GPR37L1 SLC15A2 PDGFRA SLC11A1 MSANTD4 CHST8 SPG7 PHF1 EIPR1 CDH12 FOXK1 CMIP FLI1 ANKRD11 RUFY3 PDE6B DLX5 COX7A2L CCDC88B SPTBN1 NRROS CBLN3 SLC7A2 CRAT TCIRG1 PRF1 CCDC17 ADORA2A SEMA3A APC2 ERMAP CSNK1D ARHGEF10L GSE1 DNAI1 NKX6-3 VAX1 MEIS1 TPPP2 ZBTB47 SEPTIN9 SEMA5B CBX8 CASZ1 PGAP2 CALD1 ZNF385A IFT140 PIGX HOPX RCN1 DNASE1L2 PPFIA3 NR2E1 AGO2 GLUL ENTPD3 MOB2 RUNX3 ATP1B2 ADARB2 N4BP3 RBM33 STYXL2 PRDM16 HDAC4 RAD51B MAN1C1 TOB2 PRRC2A NCAPD3 ANKRD55 HPD TAPBP SLC9D1 SHC2 DNAJB6 SCG5 SMAD3 MYADM ASPNAT BAIAP3 SCAND3 HOXA6 TNXB PTPRN2 WFDC10A ANO8 C10orf105 TMEM204 VWA7 TPT1 EXPH5 ARHGAP22 IL17B CACNA1S SLC16A3 OSM ATAT1 TFR2 SPARC LIPH SLC22A8 HOXB7 TFAP2E AP2A2 INMT MRPS18B CHLSN VRK2 PNMA8B RNF112 ZNF804B PKD1 TRPV3 MACROD1 RHBDF2 ANKFY1 DCTN1 ACTR1B JAKMIP3 PYM1 DLG2 RILP LZTS1 SHANK2 SUSD2 MSX1 NPM2 CTBP1 TSNARE1 PSD4 OTUB1 LNX1 RPL13 PLIN4 MTMR7 TRIM39 MTUS1 TTC22 IGF1R WHR1 FBXO40 RAB11FIP4 JAML ZBTB16 NCOR2 CLCNKA PYGM GPSM1 MYH9 RGMA SLN WDR90 FOXP2 ZFHX3 HDAC9 CPEB1 VARS2 ITGA9 TMEM88 GRID1 PCDH12 ACADS FAM20C TADA2B NUP62 KDM6B PLEC SCARB1 DXO AP5B1 CD5L COL1A2 SLC12A7 PROM2 SLC39A14 NFIC PEMT ANK2 RSPH6A MAMSTR SYNGAP1 PRRT1 SLC25A26 KLHL40 ADAMTS4 KCNIP3 RHPN1 PPP1R3D CARD11 GPT2 AK1 TP53I13 METTL16 EHMT2 TNK2 TAMALIN RFX4 METTL15 COPS9 DTX3 SKI OTX1 GRIP1 PLVAP TRIM54 THBS3 GNL1 TMPRSS9 TMEM131L LRIG1 SH3BP5 KLHL26 FERMT3 SYMPK CLIC1 CHD5 RGS12 ADAM15 TNFRSF25 NEU1 ESRRG B3GAT1 ERI3 OSBPL5 LDHD CNKSR1 ARMC3 OPCML ZFPM1 KCNQ1 CYTH3 ZC3H3 AGPAT1 DDR1 CFAP73 VPS16 TDRD9 LMO7 SNX33 ASPSCR1 MRPL23 ITGA7 KIF26B RPS6KA2 S1PR1 NFAM1 USP29 SKAP1 LIME1 TTLL6 ERGIC1 TTF2 TSPAN31 SPRED3 FMOD HOXB3 SYNE1 EPS8L3 NHERF2 FRAT1 CHI3L2 VAC14 B3GNT5 TP53INP2 C19orf25 NMNAT2 WFIKKN2 AKT3 WFDC9 CSNK1E GPS1 LYRM9 ACHE GLP2R ZGPAT PEBP4 BPHL CSGALNACT1 GRHL3 KLHL29 LYVE1 PARD6A COMMD3-BMI1 BCR FLOT1 NDUFS2 PCDH15 INHBE RASSF4 LAMA4 NYAP2 ATG16L2 PLXND1 SYNJ2 PLEKHG5 FRMD1 PLCH2 LCE3E LZTS3 KBTBD11 CDH5 FAM180B IGSF9B DENND2B ITM2C NKD2 GCNT2 MCM7 LY6G6F-LY6G6D MSI2 CACNB2 ARHGEF4 SDK1 PDE2A NADK ABCG5 IL24 VGLL4 DTX1 EPSTI1 PDXK ETS1 PFKP UBXN10 NCOA6 EN2 MAP4 TMEM244 SLC38A4 SYTL1 PCNT CALCA CARMIL2 DOK7 SLC43A2 MICALL2 FAM219A TM4SF19 CAMTA1 SYNPO GRM4 KLHL31 SPMIP8 HLA-DPB1 APOE TSR3 SSBP4 HLA-DMB CFAP99 LSM4 BRICD5 CD14 C2CD4B CXXC5 SORBS2 DNAAF5 PCBP3 COL11A2 RETREG1 HOXA3 CAPZB ASPDH PLXNB1 ALOX12 GABRB1 TNS3 B4GALNT3 TPM1 TMEM109 ZMYND15 PAX6 RIPOR2 KCNAB2 VARS1 FOXN3 IGF2 MYO7A EXT1 ACAP1 LY6G6F FMNL1 PDYN CLIP2 PIK3CG PRPF8 SLC25A45 LETM1 LGR6 KCNN4 FBXL18 COX19 FABP7 PWWP2B KCNC1 GPT PHRF1 PIK3R1 DENND2D MEGF11 IQSEC1 STARD13 CDH23 CACNA1C LRRC37B NEDD4L INS-IGF2 ANKDD1A BCO2 RPTOR SIX1 FBXO21 TELO2 NHSL1 ANGPT4 NOTCH4 GRK5 ANK1 CKB COMMD3 UCN IGFBP1 DTNB ABLIM1 SNCG ENPP2
Column: 10571_2022_1307_MOESM2_ESM.xlsx-Supp_Tab_7-Unnamed_6
Caption: Supplementary file2 (XLSX 9159 KB)

Genes (1278): YY1 ZC3H3 PPP1R16B ANK2 ABCA9 FRMD1 CARD11 PRMT7 SSC5D CACNG7 H1-0 CELSR1 FAM184B ERGIC1 LGI2 BCL3 MAPK13 CCND1 CLASP2 FXYD4 TRIM40 SSBP2 AGXT SYTL1 ART3 ADGRA2 ANKRD40CL ITGA9 C2CD2 PIK3CG HRNR MYT1L LOXL3 RHO SNPH AKR7A3 BCAR3 GUCY2D FAM241B CDH11 TMEM88 NSUN6 DUSP7 GPC2 FAM162B GPR15LG C4orf51 GALNT15 BTNL2 MCUR1 TNRC18 SLC34A3 NISCH KLRG1 ZBTB18 TELO2 ST3GAL6 RIT1 MEIS1 FSTL1 GRTP1 CDHR2 HTR3B C22orf23 PAQR9 LINGO4 LRRFIP1 UNC13D OR8D4 LIME1 PISD KRT73 FGF10 WASF3 RXRA RAB4A ANK3 CDC42EP4 RSAD1 BAIAP3 ZBTB12 UNC5A SERP2 TIGD3 HOXA5 DENND2D BCL2L10 TMEM109 LCN12 GP1BA CAMTA1 SEMA4A CREG1 EHD4 KCNK3 USP24 TP53I13 SPTBN2 TRIM66 FSCN1 TBC1D1 GDPD5 RBFOX3 PTGDR2 LENG8 ECHS1 FNDC7 HSPB7 SDK1 PATL2 MUC5B ZNF853 SLC38A3 PLA2G2C NAXD B4GALT2 HDAC4 RUNX1 HEG1 CHCHD6 FAM20C VAC14 TMEM63A TEAD3 KLF15 TRERF1 TMPRSS9 SNAI2 APOE VARS1 FAR2 P2RX4 ENO1 CDK2AP1 C2orf72 BATF2 SIX1 CSDC2 DCLK3 EEPD1 EXTL1 MFHAS1 SLC45A4 ASPHD1 SUSD2 TANGO6 BASP1 CAMK2N1 GFRAL PHACTR1 RXFP1 WFIKKN2 IER3 IGFBP1 FAM81A ARHGAP21 GRAMD1B PDXDC1 DOT1L UNC5B STARD13 RMI2 TTC7A TXNDC11 COL5A1 CLN5 SLC25A34 GNG7 DACT3 DNAH17 RAB4B DYNC1LI2 SSTR3 MMP15 TBC1D23 POLR1D TRRAP DCTN2 ARHGEF10 PRRC2A CFAP100 MLIP ADCY7 PLVAP NTN3 ELL STUM QTGAL DIP2C MZT2A UCN GRIP2 CDH8 USP2 CACNG3 DOCK1 JAKMIP2 FOXN4 BTBD16 NUAK1 CD5L MRC2 CCN5 FBXO40 RELB SPHK2 SYNGAP1 HS3ST3B1 SAMD14 SCPEP1 ANKRD13A TM4SF19 ADCY9 DOCK2 FSCN3 HSPB1 DRG1 ROPN1B PYCR3 EIPR1 HTT TTC19 FAT1 HEATR5A CIB4 DLGAP2 KCNG2 TENM4 NEGR1 PBX2 HTRA1 WDR20 MCF2L2 AGBL4 PRMT2IP NYAP2 SHLD1 CBFA2T3 HBP1 AHRR PARP10 PLEKHG5 PLK5 ESPL1 TAS2R41 PLK2 SFMBT2 ZSCAN20 COMMD3 SH3BP2 MACO1 CSMD2 SNTB1 DCC KCTD12 DOP1B CPNE5 LDLRAP1 ENHO LMX1B SHANK3 FMNL1 HOXA3 SMO SLC6A18 SPSB3 GYG1 FARP1 FAM124A KDM6B SLC17A9 ITM2B SLN PRSS27 ROCK1 SDCCAG8 KCP TRPM5 SLC7A5 MMP24 KIAA1755 CPEB4 GPR37L1 WDR90 KCNH4 IGSF10 VWA5B1 NOTCH4 SYNPO LRRN4CL SDK2 PHACTR3 WNK2 OR1K1 WDR24 RAB40B DPP9 WIPI1 RB1 RRAGD AK1 SACK1E SCN4A NKX2-4 YWHAG ERC2 FAM184A TMPRSS13 CHD5 CRYGA LPAR5 C1orf216 GRWD1 SLC30A10 WDR37 DUSP5 RNF112 COL16A1 BIRC6 INPP5E RADIL KRT5 PBXIP1 PTH1R TRAF7 APC2 AGPAT4 GALNT2 ZNF24 TAF10 NUDT3 SORL1 TMEM119 PDGFB TMC1 ANKRD11 TNFRSF11B HRK TRAPPC12 LRP1 YJEFN3 NACC2 CCND2 RPS13 URB1 TBC1D9 BTBD10 ZBTB38 BICC1 ASB1 ADAMTSL2 RAB11FIP4 RNF144B SART1 NADK PRCD SLX9 HHIPL1 CACNB3 UVRAG CAPN15 TNFRSF1B LRIG1 ITPKC LOXL2 SNX33 PHRF1 RALGDS CORO2B BMPER ZBTB48 CYB5B MAP3K5 TPCN2 CHRNA4 MRPS22 ARHGAP44 FAM177B SLC44A4 DPY30 PIK3CD SH3TC1 CARMIL2 UBE2O OPCML A2M IL17D DLX5 GTSF1 NID1 SPNS3 RHPN1 DGKQ ANO4 CLIC5 H6PD MAP3K11 VPS37B POLR3E ACADS SLC22A8 TAP1 SYNJ2 AHSG PI4K2A DCDC2B POR PPP1R13B MCUB DCLK1 PPL RUSF1 S1PR3 ACCSL MORN1 RHOV NODAL SH3PXD2B ECE1 XYLT1 GPR176 RIN3 FKBP4 LRRC59 FAM234A DOCK3 ASIC2 SMIM14 ANKRD16 ACSBG1 CLPTM1L IGF2R LY6D DOCK5 HSPG2 DLEU7 KSR1 TRIM62 NTMT2 NLGN2 TNFRSF8 PCIF1 NEU1 TFCP2 PPP6R2 MAPKAPK3 BPIFB6 RINL MYRIP REEP4 KIF26B POC1B ARID3A SLC6A1 SEC24D CYP1A1 SLC6A7 ERI3 HOXA2 FAM171A2 DOK4 PODN INPP5A TANGO2 LMNB2 KCNB2 BRI3BP PEX11G CHST11 GRM4 VPS53 ATG16L2 FBXL18 TBC1D22B PHYKPL LAPTM5 PELI2 TFF3 UAP1 CHD9 SLC25A47 C3orf52 ZNF831 EVI5 CA6 SORT1 BMPR1A STMN4 MAPK10 FCRL3 UPF1 STK24 MRPL23 RNF149 SLC22A23 MAP3K14 SLC25A42 SLC52A3 ZSCAN1 RTP5 EP400 SLC12A8 MAN2B2 NINJ2 CATSPERB STT3A LRRC4C INTS10 MYBPHL SLC17A2 SELENOW LINGO3 SERPINB9 ZNF709 FSTL3 MTMR9 KLHL29 UBE2QL1 ARHGEF10L CHRNA10 TEX2 RILP DIDO1 MYH13 SEMA4G IRGC SNX31 TRPM8 GIPC2 F5 ZNF518A PDE1C STRA8 ADGRB1 ARHGAP40 KANK2 NDUFS6 GABRD GRIN2B NMT1 PLXNA1 CCDC17 LCE3E VSIG2 SEC14L3 FOXD1 SGK2 CKB SH3RF3 STK40 OSBPL6 CHRNA7 CYFIP1 KRCC1 TMEM126A LIMD1 CPLX2 SRC EXD3 CEP72 NUMA1 CYRIA HOXD3 PLXND1 CEMIP ALPK3 KDM4B MEGF11 RGS7 TNFRSF21 GPD1L RFLNA UBTD1 GAB2 PCNT OLFM2 ABLIM3 AQP2 PCDH12 ADARB2 IKBKE FIS1 NFIX PMF1 KLHL31 TNIP1 TXNRD2 PPP1R10 SPSB4 ZNF827 IL3 CHD7 IGDCC3 IL17B FSIP1 CLEC4F WDR18 ATP2C2 GULP1 RFTN1 GRM6 PLAAT2 RPH3AL CYTH3 MAFK ARHGAP22 CDC14A GNA15 NFKBID ZNF575 SOFU1 IL36R ADGRL3 DNAI2 SYNGR1 TLX1 CUX2 NAGLU ABTB2 PIGU INHBE STOX2 WNT3 LYVE1 ASPNAT HOXD10 PDGFRA NTSR2 AASDHPPT ZNF704 ZC3H12A HCAR1 OXCT1 SAC3D1 CLDN15 RNF150 FREM1 SCHIP1 MAP2 YWHAH FAM167A CABCOCO1 ZNF783 CYP2S1 MOB3B LRRIQ4 PLCB2 KIAA1614 TFAP2B SLC2A7 OXR1 NAGPA B4GALNT4 LRCH4 RAMP1 CRAMP1 IQCF1 SORCS2 BMPR2 BRINP3 LPIN1 TMEM244 ITGB5 HCN3 MIPEP DSCAML1 CFDP1 MACROD1 UNC119B MACF1 FASN COL22A1 KAT6B TOR3A SERPINA3 OVOL2 NEUROD1 WDR88 ARHGEF17 SERGEF SNTA1 TMEFF2 RTP1 TMEM120A LAMA5 TMTC2 LRP5 TAMALIN NXPH4 CD19 PALMD BNIP3L SLC6A19 CHST9 LMCD1 SLC19A1 HLA-DMB SND1 PFKFB4 EXOC2 GOLIM4 ADAM21 KIF26A ENTREP2 THSD4 PEX6 ZZEF1 SYNDIG1 ADORA2A UBE2Q1 YPEL1 ZMIZ1 CELF3 CFAP410 SNTG1 MAP2K6 SH3PXD2A TRMT44 ANKRD6 TLR9 USP6NL ZFPM1 SAPCD1 MED13L GFAP RASGEF1C PPM1H PTP4A1 CLIC1 LY86 LHFPL2 LPP MAP1LC3A PLEKHG7 TMEM266 AMOTL1 RC3H1 PRR16 SRA1 CLEC16A TRIO SLC43A2 ITGA2 LETM1 ANKRD34C PLCG2 STK32C SUMO3 TRIP10 PAFAH1B1 PLEKHA7 THBS1 MYL5 FOXK2 SYMPK SLIT2 DPYS HK3 KCTD19 TAF1D EMP1 OGFRL1 KCNN4 NEK8 OLFM3 FRMD4A TCIRG1 INMT DIS3L2 PPFIA4 LARGE2 ALG12 ITPKB ASAP1 GABRB1 TNFRSF11A GRK5 DGKI PKNOX2 FARP2 KLHDC8A KIF21B ALX4 MAP1B TTC7B CDH12 ZNF7 LAMP1 DNASE1L2 NPAP1 MICALL2 FOXK1 ARFGEF1 DAPK2 TM9SF3 PFKP C1QL3 MTFMT PPP2R2A PXDN DEF6 NTM EPHA4 ANO8 JAKMIP3 KLHL33 STARD6 KCNG1 MFSD6 NCAPG2 GAK TP53AIP1 TOB2 TTC1 CX3CL1 B4GALT7 ASB16 NRROS WNT4 VIM DAO ADGRD1 NAA40 ARMC3 CLCN6 GUCA1A MDGA1 PSTPIP1 CLIP3 RAX MFAP4 CARD10 HIF1AN OTOS SCRT2 EGF ARL15 MYO10 PDXK ARAP1 WWOX ATP9A PPP1R15B CIAO3 CXXC5 KCNH3 IFT140 FLOT1 SPSB1 TPM4 SLIT1 AKAP7 RIMBP2 TRPV3 GPAT4 AP4M1 LMTK1 CDH22 PLXNC1 SYDE1 BTNL9 RPA1 DNAAF5 ATP10A SHC2 SCAMP4 CDO1 MIGA2 CDC42BPB PDK4 ODAD2 GPC1 GARIN1B USP12 NEUROD6 EPHA6 ROR2 PIANP CACNA2D1 PEAK3 CLYBL DENND3 ARHGAP35 MFSD11 GLCE KANSL1 GPR19 PACSIN1 WNT9A SYT12 RPS6KB2 COL4A2 PLEKHG2 SDC4 CLSTN2 MAST2 POLR2C ENGASE ZNF592 SAYSD1 PYGO2 KLHL25 MCHR1 NFE2L3 SLC9A5 EMX1 TIMM23 SH2D1B RAB3GAP1 IL7R LRRC4B MCCD1 BMI1 MSI2 TSGA10IP IPPK RGS16 SPAG17 SLC10A7 CAMSAP1 RRM2 MGMT ZFYVE28 GOT2 ZBTB47 PRSS53 OR6M1 PLCH2 ADHFE1 DEFB136 FOXN2 PPCDC CFAP221 IGSF21 GOLGA3 TBC1D16 TUBGCP6 HIVEP2 XIRP1 MICB RND1 SPARC KNCN GRAMD4 ADAR ATP6V0D1 PTPRE ERF PAPLN ADAMTS5 SGPP2 GNA11 HOXD4 TRAK1 PIEZO1 LPCAT1 ZNF141 ALOX5 HOXA13 SYNE3 ATP1A2 ZNF527 SLC11A1 NRN1 NRBP2 ZCCHC14 MYO1F HPD NXN MSI1 PARD3 ITGA2B KLHL28 NTN1 SLC35A4 SLC15A4 MSGN1 CYP26C1 NPHP4 CPA2 FNIP2 ARHGAP10 HOXA4 CDH9 SLC9D1 ZNRF3 SLC25A10 SNX29 FBRSL1 PRXL2C MTSS1 GALNS ARHGEF19 MEGF6 ANKK1 UBASH3B ANKRD13B ATAD3B SACK1D EEFSEC POGK DOCK4 POLM ACTN4 PROC CSNK1G2 TTF2 SBNO2 CGN PTGR3 PCGF3 TNS3 TLN2 MIDN BRINP2 RBM33 CDHR1 CNTN2 NATD1 JPH3 ING5 SKI GRID2 EPHA10 TMEM250 POLE RPS6KA2 PRR15L OTOF NFE2L1 METRNL NDN PRR29 ENOX1 DISP3 BSN AKAP1 VWA7 ITGA5 CFAP45 TENT4A FAM53B CUEDC2 KIF5A ARID3B YIF1A GEMIN4 NPM2 PDE1B INPPL1 COL9A3 SERAC1 CCDC102A MGAT5 PABPC1L ATP10B VIT TPPP2 SLC38A12 AMN OAZ2 CCDC85C IPO13 DPF3 CYB5R2 TFAP2A ZBTB17 NHERF1 USP43 FOXP1 NPEPL1 SLC25A18 DAB1 THBS3 EIF4E1B CRBN CAPN2 SLC45A1 GALNT17 BRSK2 TUBA1B CHIT1 MIDEAS IQGAP2 PER3 CFAP73 TMC2 TSNARE1 SGTA ARHGAP23 SLC12A1 DGKA PCYOX1L EBF3 SMYD1 LRFN2 ZBTB7A MAP7 CDKAL1 UBXN10 PCGF5 TBCD LIX1 HAMP JPH1 AK3 ABCA3 KLHL21 TRIB1 EEIG1 PTH SLC1A2 TRIM8 TUBA8 KRI1 TMEM161B NEDD9 GABBR2 NDST1 LZTS2 XPO6 LOC728743 LARS2 CNOT9 LYZL6 GTF2H4 ASPSCR1 ZNF775 SEMA3A ELMO1 GATA2 AHDC1 ANKFN1 LANCL2 GJC2 CENPB TBC1D24 ADCY3 FAM168B EXT1 CCDC61 NOTCH3 STXBP6 MAN1C1 PEBP4 SLC6A9 CSTPP1 SLC9A3 ST14 PRKG2 TRIP6 ARSJ PSMA5 MAP4K2 ELL3 KCMF1 SELENOO H1-7 MECOM FANCF PDLIM1 MVB12B ADAMTS18 COXFA4L2 OTX1 ADGRA1 RGS6 TMC8 CSRNP1 KIF19 RAPGEF5 KLK14 IQSEC1 CTRB2 LRRC45 SH3BP5L HS1BP3 S100P C6orf89 FAT2 KLHL40 PRAG1 NADSYN1 RASGEF1A TP73 MACROH2A2 CBS FUBP1 OR52R1 ZFR CLIP4 CYP4F12 MAP7D1 PIAS4 TUBB IPO5 PCDHB3 TEAD1 JARID2 BCAT1 AP5Z1 TMEM222 MSL1 AMZ1 SGIP1 EN1 GLP2R TENM2 PKD1L1 LSM4 GNPNAT1 OAF TRIM27 SYCN SPNS2 SH2B2 GLT1D1 RASA3 SFXN5 EPHB1 ZNF358 SLC52A2 MOXD1 PRMT8 FAM110B BMP8A ZFP41 EPX SLC35E1 GPT CCDC88C ACTR1B FRMD5 PHYH THPO RETREG1 OSM ZNF608 SAG SLC12A7 BRAF SLC9A1 ARHGAP12 EVA1C CCDC57 WDR27 CTNND2 RAI1 TNXB NKD2 HRH2 SLC39A4 HNRNPH1 CST3 TONSL CDH23 PARVA PSMB10 UBIAD1 BNIP5 SFRP2 SLC17A6 AP2A2 SNRPF WNT5B MTA2 GRM3 SLC2A3 COL1A2 SLC41A1 PBX1 ZSWIM4 MUL1 LRRC37B CELSR2 SBK1 NAPSA ETS2
Column: 10571_2022_1307_MOESM2_ESM.xlsx-Supp_Tab_9-Unnamed_10
Caption: Supplementary file2 (XLSX 9159 KB)

Genes (1134): HOXD4 GNG7 HEG1 SLC9D1 PLA2G2C NEDD9 DOT1L GALNS ACTR1B PPFIA4 TONSL ABLIM3 KIF21B PIGU TNFRSF11B NADK CDHR1 CRYGA NRROS GPAT4 SMIM14 USP12 RAX VIM WDR24 PTGDR2 ZSWIM4 COL4A2 TRPV3 TNFRSF1B AP4M1 RPH3AL KLHDC8A HOXD3 CCDC85C AKR7A3 MEGF6 TMEM161B EPX RAB40B ENTREP2 ZNF709 SHC2 WASF3 MAP1B TP53AIP1 OR1K1 KANK2 FAM177B SH3PXD2B RHO SPAG17 GYG1 HS1BP3 PFKP ZNF792 CACNB3 TP73 KIF5A INPPL1 KCTD12 HTRA1 CNTN2 PHACTR1 ALG12 NEU1 SNPH GLT1D1 CHRNA7 EBF3 DIDO1 SFRP2 DOK4 SDCCAG8 EEIG1 SLC25A42 MTA2 ZNRF3 AASDHPPT SKI RFTN1 DNAI2 LRRC59 FSCN3 ERC2 FAT1 PKNOX2 PABPC1L FSCN1 GFRAL FAT2 RMI2 TMEM63A FASN ART3 ANKK1 NXPH4 MECOM TM4SF19 WDR37 MAP2K6 HRH2 LRIG1 FOXP1 AP5Z1 CLN5 TENM2 GULP1 CACNG7 KLF15 POGK POLE TIGD3 TRIM8 PSTPIP1 COL5A1 LOXL2 CDH12 ZBTB38 CDH8 MYO10 OLFM3 FOXN2 ZNF7 SLC45A1 SLC52A3 PI4K2A CCDC88C SLX9 B4GALT2 PLK2 ZFPM1 SLC52A2 TRAPPC12 ENGASE MCUR1 TBC1D22B MACROH2A2 FKBP4 CAPN2 NDST1 KIAA1755 CNOT9 EPHA6 GABBR2 ADGRA1 PTH MCUB BRINP2 BCL2L10 SLC17A6 EVA1C FARP2 TOB2 ROPN1B FAM124A MED13L CATSPERB TRIO CDC14A NUDT3 KLRG1 WNT9A APOE EHD4 STK32C LGI2 GNL1 ARHGEF19 KLHL25 SPNS3 FANCF ADGRD1 MVB12B FAM184B B4GALT7 FCRL3 GABRB1 SDK2 HOXA4 BATF2 MUC5B CPA2 LZTS2 DCLK3 TPCN2 DGKZ TP53I13 ARHGAP12 MLIP CFAP100 TOR3A IGF2R SIX1 GPD1L CDH22 BRSK2 MAPKAPK3 NDUFS6 GPR15LG FAM234A SDK1 HOXA3 VAC14 NPM2 GAK ZBTB47 NMT1 SRC PKD1L1 CCNF ZFR ARHGEF10 KCP DUSP7 NACC2 RAB3GAP1 TTC7A TTC1 OAF OGFRL1 RBFOX3 YY1 FMNL1 LMTK1 CX3CL1 PPP1R10 TIMM23 SYTL1 PDGFB S1PR3 WNT3 GUCY2D TAS2R41 MAP3K5 IQSEC1 SCRT2 SEC24D VWA5B1 ITGB5 SH3PXD2A ADCY3 THBS3 ARSJ ARAP1 GOLIM4 SPSB1 PHYKPL BRINP3 PHACTR3 NTSR2 TMEM250 KRCC1 IRGC CDHR2 MORN1 RC3H1 MMP24 SBK1 RALGDS OPCML VPS37B SLC44A4 SYNE3 FLOT1 ZNF24 LINGO3 RIT1 KCTD19 RADIL CUX2 ZNF704 NDN SLC22A23 SPTBN2 DCTN2 ING5 DCC ZNF518A SORT1 PARVA DOCK4 HCN3 HOXA13 NXN SFMBT2 CXXC5 KRT73 DRG1 CKB BMPER BAIAP3 PRR16 UNC5A NSUN6 UPF1 SLC17A2 BTNL9 ARMC3 C6orf89 DPY30 FAM168B CCND2 SEMA3A ZZEF1 CBFA2T3 H6PD APC2 ETS2 PRMT7 PDGFRA MRPL23 CHRNA10 STARD6 MMP15 CARD11 TAF10 KCNH3 TRMT44 RAB11FIP4 RNF150 TRIP6 MFHAS1 FOXK2 ERGIC1 URB1 SLC15A4 LMNB2 MDGA1 ABCA3 PAPLN SPNS2 TNXB ABCA9 MAP3K14 HOXA2 RRM2 ASB1 CACNG3 HDAC4 ACCSL CDC42BPB SLC12A7 GRWD1 ADAMTSL2 AQP2 VWA7 TLR9 PTPRE TSNARE1 GALNT15 CTNND2 CEP72 CDK2AP1 CAMSAP1 MCCD1 YIF1A INMT GALNT2 ATP9A QTGAL PRR15L ODAD2 BIRC6 TENT4A MAPK10 MYH13 ADARB2 RPA1 CUEDC2 GOLGA3 CAMTA1 NFIX GARIN1B NISCH CAMK2N1 GRIP2 OLFM2 GPR176 ADORA2A TEX2 MOB3B DNAH17 WNT5B KIF26A CST3 LRRN4CL PLEKHA7 SHANK3 KDM4B GRM3 PPP2R2A KIF19 LPAR5 ADGRB1 STT3A YWHAH ARFGEF1 PLEKHG2 REXO1 KCNG1 RTP5 NPHP4 LRP5 ITGA5 SACK1E RPS6KB2 PCDHB3 SLC38A12 SH3BP5L DGKI ARHGAP40 NINJ2 KLHL21 CTRB2 NKD2 KLHL31 FARP1 TMEM119 TEAD1 H1-7 FAR2 DGKA BPIFB6 TRPM5 DSCAML1 CA6 ANKRD13A CBS SCHIP1 NTM ARID3A PEX6 LDLRAP1 SAYSD1 FGF10 GNPNAT1 SAC3D1 HNRNPH1 TSGA10IP SERGEF DYNC1LI2 PIAS4 RXRA ZC3H3 INHBE KLK14 PIANP PYCR3 CIB4 UBTD1 STK24 ZC3H7B TAP1 SERAC1 CLIP3 ATP6V0D1 ZSCAN20 NFE2L3 C1QL3 TANGO6 SLC12A8 SNRPF OTX1 YWHAG MIDN RGS7 OR52R1 GRM6 ZNF527 BRAF GPC2 ITGA2B CRBN TMC1 OXR1 RNF144B FAM53B TBC1D9 SGTA PRXL2C GDPD5 MFSD6 F5 RB1 RIN3 GFAP ASPNAT ZNF608 PBX2 RAB4A NUMA1 SNTB1 GAB2 ASPHD1 UBXN10 FRMD4A ASPSCR1 PIK3CD NTMT2 WNK2 SACK1D DNASE1L2 B4GALNT4 TPM4 EXT1 HEATR5A PALMD SAPCD1 JAKMIP3 PARD3 PRR29 TPPP2 LCE3E IGSF21 SYNGAP1 FAM20C SRA1 DGKQ MYT1L EPHA4 CLIP4 CPEB4 IL7R BCAR3 CFAP221 CLCN6 ADAM21 HTT DOCK5 NEUROD1 NAGLU TNRC18 PLAAT2 MAP3K11 ZNF783 MIDEAS VARS1 CGN PEX11G CYFIP1 DEF6 LRRFIP1 AP2A2 NADSYN1 MICB PRAG1 SYT12 SND1 TCIRG1 ASB16 COG3 SH2D1B ATP2C2 TUBA1B RGS6 HOXD10 PCIF1 CLYBL KCNH4 ZNF358 LYVE1 SLC25A47 EPHA10 TUBA8 RUSF1 ARID3B FAM171A2 AMOTL1 CENPB RAI1 IFT140 NOTCH3 PPP1R16B IPO5 ZBTB7A LETM1 FREM1 TNS3 SELENOO SYNPO POR USP43 TBC1D23 KCNG2 TNFRSF8 SEMA4A P2RX4 AMZ1 LCN12 ANO8 TUBGCP6 ROCK1 OVOL2 MYRIP CLIC1 SLC6A1 VIT ATP10B SEMA4G CLDN15 NAA40 CELSR1 PELI2 ANKRD11 MCHR1 AHSG TRIM66 CCDC61 ATG16L2 IL36R ANKRD13B SLC10A7 PODN UNC13D DPP9 NEK8 GRAMD4 RUNX1 RHOV SPSB3 FRMD5 SNX31 PLCB2 FAM81A NUAK1 WDR88 DAO RRAGD A2M PRMT2IP HSPB1 TFAP2A CSTPP1 MAP1LC3A SYMPK KIF26B ENO1 RBM33 TMPRSS13 PDXK GRIN2B WDR18 HOXA5 ADAMTS5 PLXND1 CDH11 FOXN4 RINL TRIM40 MSGN1 ASAP1 TFF3 TMEM126A BMPR2 WFIKKN2 RASGEF1C SUSD2 PLVAP RPS6KA2 EMX1 JPH1 SGPP2 LPIN1 LMCD1 PTH1R PRKG2 WNT4 GALNT17 GUCA1A RXFP1 SLC19A1 SCPEP1 STK40 COMMD3 ROR2 TMEM266 CD19 CYP1A1 NLGN2 SLC30A10 INPP5E CFDP1 TRIP10 AMN INTS10 ZBTB17 ELMO1 SGIP1 KCNN4 TMEM244 LIX1 THBS1 CLEC4F TRRAP MICALL2 NHERF1 AK3 SLC22A8 NYAP2 SLC34A3 OTOF TTC19 SLN C1orf216 SLC1A2 PRMT8 ITPKB CHD9 SLIT2 UBE2O IQGAP2 PPP1R15B TRIM62 TRPM8 POLRMT CPLX2 NPEPL1 ITM2B FIS1 DUSP5 GRM4 LMX1B USP2 DNAAF5 IGFBP1 ZBTB18 MAST2 SMYD1 SSBP2 DOCK3 CHST9 RPS13 CYTH3 CLASP2 GATA2 OXCT1 EGF NTN3 PSMB10 PCGF5 GP1BA AHRR ASIC2 DISP3 SNX29 DCDC2B HTR3B RIMBP2 MTFMT ZBTB48 CLSTN2 TELO2 PPP6R2 PLCG2 LAMP1 SH3TC1 SLC2A3 JAKMIP2 ANKFN1 PAFAH1B1 ELL3 SLC39A4 COL16A1 S100P EEPD1 MFSD11 PHRF1 SLC43A2 VPS53 OR6M1 SLC45A4 CCDC57 ELL TXNDC11 AKAP1 DENND3 MSL1 SLC41A1 FOXK1 CHIT1 SUMO3 PRSS27 IQCF1 ST3GAL6 AK1 SYNDIG1 IL17B CD5L GLP2R IGSF10 TANGO2 EP400 POC1B PLEKHG5 DOCK2 EXOC2 AHDC1 STXBP6 SAMD14 CREG1 TAF1D NFKBID CHD7 RAPGEF5 DAB1 AGBL4 FUBP1 MZT2A SLC6A7 CFAP410 PISD TNIP1 POLR2C ZNF831 LRRC45 GRTP1 STOX2 TMTC2 DEFB136 KDM6B BNIP3L ADGRA2 UBE2Q1 ZNF141 TBC1D16 INPP5A NKX2-4 TENM4 CSNK1G2 TMEM222 GNA15 ST14 USP6NL IER3 MYO1F CYRIA KAT6B SCN4A ZNF575 ALX4 TUBB CHD5 PCDH12 GTF2H4 GOT2 ARHGAP22 YPEL1 ZSCAN1 JPH3 LENG8 KLHL28 PCGF3 IKBKE PEBP4 LHFPL2 PRCD POLR3E NFE2L1 DPYS ARHGAP10 FSIP1 IGDCC3 SYCN MUL1 SYNGR1 TNS1 VSIG2 ADCY7 MAP2 MAPK13 LINGO4 ITGA9 SLC35E1 SERPINB9 LY86 TMEM120A PROC CCDC102A LRRC4B NRBP2 CFAP45 PCNT KRT5 MAP7 ZNF853 CIAO3 IL17D SLC11A1 SPARC LSM4 LY6D FAM184A MGAT5 SERP2 FBXL18 MACO1 CDC42EP4 ITGA2 UBE2QL1 ATAD3B SNTG1 KCNB2 SART1 SLC9A3 TBC1D24 CCN5 TNFRSF10D ADCY9 ARHGEF17 SLC7A5 GPR37L1 BTBD10 TTF2 SSC5D NATD1 PMF1 BSN TFAP2B YJEFN3 FNDC7 SLC9A5 PPL SLC6A18 SNAI2 ERF TTC7B XPO6 KLHL33 FBXO40 PATL2 ZMIZ1 RASA3 TLX1 SEC14L3 PBX1 KRI1 EXTL1 STMN4 WDR90 HS3ST3B1 DPF3 RHPN1 THSD4 C4orf51 LARS2 CELF3 MAN2B2 XIRP1 AKAP7 RAB4B SOFU1 CRAMP1 LANCL2 CEMIP EPHB1 GABRD NHLH1 SH3RF3 GPT NAPSA TRAK1 PTGR3 NAXD FAM167A TMPRSS9 BNIP5 EMP1 ARL15 SMO PLCH2 IPPK LOC728743 CYP4F12 ITPKC H1-0 BCAT1 FBRSL1 PIEZO1 AGPAT4 CSRNP1 TBCD ANKRD6 PSMA5 GRID2 CHCHD6 C3orf52 ECHS1 LARGE2 SPHK2 OSBPL6 MEGF11 EVI5 BMPR1A PDE1B UNC5B FSTL3 THPO TRIM27 DCLK1 RELB NOTCH4 SLC17A9 HAMP EIPR1 MGMT RNF112 SORL1 ALOX5 CFAP73 NCAPG2 TMC8 TNFRSF21 SLC35A4 MRPS22 ANK2 COL1A2 ADGRL3 UCN LYZL6 ADAMTS12 DLGAP2 KIAA1614 STRA8 STUM KANSL1 ANO4 FXYD4 SLC6A9 MAN1C1 ZCCHC14 PRSS53 CDH23 NRN1 C22orf23 HIVEP2 SCAMP4 LIME1 IPO13 GPR19 CYP26C1 SNX33 PIK3CG CDH9 WDR27 HIF1AN ANKRD34C RND1 SYDE1 PAQR9 POLM MRC2 SLC9A1 ZFP41 DENND2D MYL5 UBIAD1 ERI3 GNA11 TRERF1 BCL3 FAM110B PLEKHG7 OR8D4 COXFA4L2 ARHGAP23 MAFK CYB5R2 ESPL1 LRFN2 KNCN MFAP4 CYP2S1 AGXT CCDC17 PXDN PLXNC1 PTP4A1 PPP1R13B LRP1 SLC2A7 ZC3H12A ARHGAP44 USP24 NPAP1 CARMIL2 COL22A1 DLX5 MCF2L2 ADAR CABCOCO1 PACSIN1 LRCH4 TNFRSF11A BTNL2 DIP2C TMC2 ZNF592 ARHGAP21 UBASH3B PCYOX1L ANKRD40CL OTOS LRRIQ4 MIGA2 ANKRD16 KSR1 ZBTB12 EIF4E1B SERPINA3 SLC6A19 MACROD1 JARID2 ZNF827 CHST11 FOXD1 ZNF775 PFKFB4 GJC2 HSPG2 CAPN15 LOXL3 RNF149 PRRC2A LPP RGS16 TBC1D1 SYNJ2 ULK3 TLN2 GLCE BASP1 SPSB4 SHLD1
Column: 10571_2022_1307_MOESM2_ESM.xlsx-Supp_Tab_10-Unnamed_7
Caption: Supplementary file2 (XLSX 9159 KB)

Genes (88): RPS23 CARD8 ECHDC3 ERC2 SPESP1 DPP6 PDPR TIMM44 LYPD6B GSTM3 MRPL21 PCDHGA3 CLXN ODF1 NKAIN4 EFHB NLRP2 MYOM2 HLA-DRB5 FARP1 CBLN3 LDHC RESP18 HLA-DPB1 SLC25A29 MAPK7 TNS1 RTN4 P2RX4 DNAJC15 GSTM5 COX7A1 SVBP CES1 NUP155 PRKCD CCDC88C GNA15 SH3PXD2A PRPH2 TSPAN32 OR2L13 WFDC3 LTB4R ARHGEF10 FAS LAP3 ZDHHC11 KTN1 CYB561 DDTL COLEC11 SNORC IL18R1 SFXN5 STMN4 CD6 KLHL25 MRI1 C8orf58 GSTP1 TMEM129 CYTH1 HPR PSORS1C1 CLPTM1L SORCS2 RHPN2 GSTO2 FAM90A1 NAPRT HLA-DQB1 GRK4 SLC1A7 DPEP3 GNAQ BTNL9 POMC FABP5 KIF25 GHRL SLC5A10 URB1 IRF5 CHRM5 INPP5E PAX8 TRAK2
Column: 10571_2022_1307_MOESM2_ESM.xlsx-Supp_Tab_11-Unnamed_4
Caption: Supplementary file2 (XLSX 9159 KB)

Genes (33): CLPTM1L INSC PAX8 RPS23 IRF5 MYOM2 SPESP1 INPP5E CHRM5 BTNL9 NLRP2 LDHC HLA-DQB1 NAPRT LAP3 COLEC11 OR2L13 PRPH2 CD6 MRI1 ZDHHC11 TMEM129 DDTL SNORC SLC1A7 HLA-DPB1 CES1 GSTM5 PDPR HIBCH GHRL ECHDC3 HLA-DRB5
Column: 10571_2022_1307_MOESM2_ESM.xlsx-Supp_Tab_12-Unnamed_6
Caption: Supplementary file2 (XLSX 9159 KB)

Genes (10): ATP2B1 ARFGEF1 ITM2C COMMD3 SLC25A26 BMPR2 LRIG1 RHBDF2 PRDM16 ANK1
Column: 10571_2022_1307_MOESM2_ESM.xlsx-Supp_Tab_13-Unnamed_3; 10571_2022_1307_MOESM2_ESM.xlsx-Supp_Tab_13-Unnamed_4
Caption: Supplementary file2 (XLSX 9159 KB)

Genes (22): NAP1L5 GPRASP2 DCLK1 TAGLN3 RTN1 ERICH3 BEX5 NELL1 ATP6V1G2 BEX1 TRABD PLXNB1 DYNC1I1 YWHAG GLRB RGS7 SCN2B CFLAR HPRT1 RGS4 BEX2 CHGB
Column: 10571_2022_1307_MOESM2_ESM.xlsx-Supp_Tab_14-Unnamed_4
Caption: Supplementary file2 (XLSX 9159 KB)

Genes (23): RAMP1 ANGEL1 RAMP3 SLC31A2 IGFBP5 OLFML3 SCNN1D IGFBP7 GALNT13 POMT1 HSPB3 LRRC3 HTR1E IGF1 ADAM2 C20orf96 ADAM12 IGFBP2 IGFBP4 IGFBP3 NSMF CFAP74 IGFALS
Column: 10571_2022_1307_MOESM2_ESM.xlsx-Supp_Tab_15-Unnamed_2
Caption: Supplementary file2 (XLSX 9159 KB)

Genes (13): AMOTL1 RHBDF2 ARID3B FAM20C MYO1C COMMD3 ADGRG1 PCNT SLC38A12 NKD2 PLAT GASK1B EXT1
Column: 10571_2022_Article_1307.pdf-5-Symbol

Genes (16): RHBDF2 MCF2L TMEM244 ASPNAT APOE SEPTIN9 GASK1B ARHGEF10L ANK1 GCNT2 MICALL2 TSNARE1 PRDM16 SLC15A2 PLAT TAMALIN
Column: 10571_2022_Article_1307.pdf-6-Symbol

Genes (10): DUSP5 MKNK1 COMMD3 A2M PLAT SLC13A5 MYO1C ARID3B EXT1 PCNT
Column: 10571_2022_Article_1307.pdf-8-Symbol

Genes (14): ARID3B EXT1 A2M PLAT PCNT HMGN3 COMMD3 MYO1C SLC38A12 ATXN1 DUSP5 CAPN3 DCLK3 MCF2L2
Column: 10571_2022_Article_1307.pdf-9-Symbol

Paper: PMC10287777
